Source: Rummagene, which extracts columns of genes from supplementary tables. Genes are given as human symbols even where the study used another organism, and not in the table's order.

Genes (12): MT-ND5 MT-ND1 MT-CO2 MT-CO3 MT-ND6 MT-CO1 MT-ATP8 MT-ND4 MT-ND4L MT-ND2 MT-ATP6 MT-ND3
Column: 5980135.f1.docx-1-Genes; BMRI2020-5980135.nxml--Region
Caption: Table S1: composition and skewness in the PCGs of Schizothorax mitogenomes. Table S2: proportion of conserved amino acid sites in 13 PCGs of Schizothorax species. Table S3: maximum likelihood estimate of substitution matrix in Schizothoracinae. Rates of different transitional substitutions are shown in bold, and those of transversion substitutions are shown in italics  Click here for additional data file

Genes (12): MT-ND3 MT-ND2 MT-ATP6 MT-ND6 MT-CO1 MT-CO3 MT-ND4 MT-ND5 MT-ND4L MT-CO2 MT-ATP8 MT-CYB
Column: BMRI2020-5980135.nxml--Species
Caption: of the 13 mitochondrial protein-coding genes of the S. niger fishes are presented in **Table 4**  The base composition of the protein-coding genes of S. niger (the genes which are encoded by the L-strand are converted to complementary strand sequences)AH-strand codedND1ND2COICOIIATP8ATP6COIIIND3ND4ND4LND5CytbAverageL-strand codedND6

Genes (13): MT-ND3 MT-ATP8 MT-ND6 MT-ND4 MT-ATP6 AVPR2 MT-ND2 MT-CO3 MT-CO2 MT-CO1 MT-CYB MT-ND5 MT-ND4L
Column: BMRI2020-5980135.nxml--Gene

Paper: PMC7787735
